Gene lists read by software from the paper's tables and supplementary files (Rummagene). Names were converted to human gene symbols, whatever the organism studied; row order is not kept.

Genes (7): RET, EGFR, MET, ERBB2, ALK, BRAF, ROS1
Column: CAM4-11-3417-s001.docx-1-NSCLC_driver_mutation; CAM4-11-3417-s001.docx-2-NSCLC_driver_mutation
Caption: years earlier that NSCLC is diagnosed in patients with actionable mutations is presented in **Table S2**  Tables S1‐S3  Click here for additional data file

Paper: PMC9487872
